Source: Rummagene, which extracts columns of genes from supplementary tables. Genes are given as human symbols even where the study used another organism, and not in the table's order.

Genes (27): CAMK2A KDR MAPK3 PRKCZ ESR1 FOXO1 EZR HSPB1 GRB10 EEF2K BID CASP3 RASGRF1 ABL1 CASP9 RELA SP1 SNCA GSK3A CCND1 CDK2 CTTN XIAP RAF1 LYN MAP3K5 STAT3
Column: 13568_2021_Article_1201.nxml--Gene_symbol
Caption: F4ac induced apoptosis in intestinal epithelial cells, we conducted the Phospho Explorer antibody microarray PEX**1**  Phospho/Unphospho Ratio change in F4ac∆faeG vs F4ac infected cellsABL1MAP3K5XIAPFOXO1CCND1MAPK3BIDCASP3CASP9CDK2CTTNGSK3ARELARAF1STAT3SP1LYNHSPB1EZRGRB10SNCAKDRPRKCZESR1CAMK2AEEF2KRASGRF1

Paper: PMC7973317
